Paper: PMC9972012
Gene lists read by software from the paper's tables and supplementary files (Rummagene). Names were converted to human gene symbols, whatever the organism studied; row order is not kept.

Column: CAM4-12-4864-s001.docx-0-Symbol
Caption: genes were selected to define SCLC subclasses. The gene list is summarized in Table **S1–S4**  Figures S1–S4 Table S1–S2  Click here for additional data file
Genes (62): IFIT1 IRF7 RIGI IL33 SOCS3 BST2 STAT1 IL1B IRF3 RSAD2 USP18 ABCE1 PTPN6 ADAR IRF6 IL6 IFI6 IRF5 CCL5 IRF1 OASL MAVS IFITM2 CXCL10 IFI27 PSMB8 MX2 STING1 EGR1 TBK1 IFIT2 IFI35 ISG15 IKBKE IFNAR2 IKBKB ZBP1 SAMHD1 CCL4 CGAS IRF4 IRF9 OAS3 AIM2 MX1 NFKB1 RIPK3 OAS2 IFIT3 OAS1 ISG20 IFITM3 IRF8 CASP1 STAT2 IL18 XAF1 SOCS1 PYCARD TYK2 IFITM1 GBP2

Column: CAM4-12-4864-s001.docx-1-NE
Caption: genes were selected to define SCLC subclasses. The gene list is summarized in Table **S1–S4**  Figures S1–S4 Table S1–S2  Click here for additional data file
Genes (50): KIF1A LGALS3 MAPK8IP1 SNAP25 INSM1 GNAO1 ITGB4 CAV2 NABP1 S100A16 CCN1 AP3B2 IFITM3 AHNAK MYOF WWTR1 NT5E RAB39A YAP1 GPRC5A RHBDF1 EMP1 CHRNB2 CHGB GNG4 KIF5C SYP ADGRG6 OSMR SCAMP5 PGBD5 GPX8 RUNDC3A UNC13A ANXA3 MTCL3 TMEM198 BEX1 CHGA TUBB2B CRMP1 EPHA2 DPYSL5 ANXA1 IL18 NCAM1 CAV1 HFE SCG3 TGFBR2

Column: CAM4-12-4864-s001.docx-1-EMT
Caption: genes were selected to define SCLC subclasses. The gene list is summarized in Table **S1–S4**  Figures S1–S4 Table S1–S2  Click here for additional data file
Genes (200): MEST ELN IL6 SPARC FMOD COMP ACTA2 FBLN1 TNC SNAI2 SFRP1 FLNA SGCG MSX1 MMP14 LAMA1 DKK1 IGFBP3 DPYSL3 TAGLN NTM CALD1 FSTL3 CXCL6 CXCL8 VEGFA FOXC2 MXRA5 HTRA1 PTHLH COL5A3 ITGB1 COL5A1 TGFB1 PTX3 COL1A2 IGFBP2 FN1 SERPINE2 POSTN ANPEP COL8A2 CALU DCN ITGA5 GREM1 DAB2 PVR SLIT2 VCAM1 JUN ITGB3 COL16A1 PCOLCE SERPINH1 EMP3 GADD45B MFAP5 TGFBI SAT1 MATN3 DST COL7A1 ENO2 LAMC1 COL6A3 PRSS2 THY1 LOX PCOLCE2 GEM SDC1 FBLN5 CAP2 THBS1 ABI3BP TIMP3 CDH11 WNT5A SPP1 VIM MCM7 FAP TGFBR3 CAPG PMEPA1 SFRP4 SCG2 APLP1 GADD45A CCN1 TPM4 COLGALT1 LRP1 GAS1 BGN LAMC2 TNFRSF11B ITGB5 TGM2 SNTB1 PLAUR PFN2 LRRC15 IL15 CDH6 TPM1 LAMA2 LOXL2 CADM1 FZD8 AREG BMP1 VEGFC NT5E GJA1 ECM2 FBN1 VCAN GPC1 COL6A2 SPOCK1 COL4A2 SDC4 LGALS1 PRRX1 SERPINE1 ITGA2 IL32 FBLN2 COL3A1 NOTCH2 CTHRC1 FBN2 EDIL3 CCN2 PLOD3 INHBA GLIPR1 PLOD1 THBS2 PDLIM4 MYL9 CRLF1 ITGAV RHOB COPA NNMT PPIB CD59 PMP22 OXTR COL4A1 MATN2 BDNF IGFBP4 ID2 FERMT2 CDH2 NID2 TFPI2 TPM2 FGF2 PLOD2 MMP3 WIPF1 TNFRSF12A RGS4 CXCL12 SGCB GPX7 COL11A1 FUCA1 COL5A2 FAS QSOX1 CD44 MGP TIMP1 ADAM12 SLIT3 PDGFRB COL1A1 MMP1 SGCD BASP1 COL12A1 TNFAIP3 MMP2 CXCL1 MAGEE1 P3H1 MYLK LAMA3 LUM EFEMP2 LOXL1 SLC6A8 FSTL1 ECM1

Column: CAM4-12-4864-s001.docx-1-Ferroptosis
Caption: genes were selected to define SCLC subclasses. The gene list is summarized in Table **S1–S4**  Figures S1–S4 Table S1–S2  Click here for additional data file
Genes (47): FTH1 ALOX5 GCLC EMC2 HMGCR CBS SLC7A11 PHKG2 FANCD2 NFS1 RPL8 TP53 NCOA4 PEBP1 TNFRSF12A ACSL3 TNFRSF11B ATP5MC3 CRYAB SAT1 CISD1 CHAC1 ALOX12 ALOX15 PTGS2 HSBP1 STEAP3 CD44 AKR1C2 CARS1 FDFT1 ACACA DPP4 GCLM AIFM2 GPX4 HSPB1 GLS2 GSS AKR1C1 LPCAT3 AKR1C3 ACSL4 TFRC CS MT1G ACO1
